Gene lists read by software from the paper's tables and supplementary files (Rummagene). Names were converted to human gene symbols, whatever the organism studied; row order is not kept.

Genes (9): ASXL1 EZH2 HR RUNX1 SF3B1 SRSF2 STAG2 TET2 TP53
Column: main.nxml-Table_2-Variable

Genes (38): ASXL1 BCOR BCORL1 CALR CBL CEBPA CUX1 DNMT3A ETV6 EZH2 GATA2 GNAS IDH1 IDH2 IKZF1 JAK2 KDM6A KIT KMT2A KRAS MPL NOTCH1 NPM1 NRAS PHF6 PTPN11 RAD21 RUNX1 SETBP1 SF3B1 SMC1A SMC3 SRSF2 STAG1 STAG2 TET2 TP53 U2AF1
Column: BLOODA_ADV-2023-011512-mmc1.pdf-1-Gene

Genes (38): ADCY6 ANGPT1 ATP1B1 CCDC171 CPXM1 DEPTOR DIPK1B DNMT3B DYTN EMID1 GATA2 GPSM1 GUCY1A1 HOXA6 HOXA7 KIT MAST4 MEX3B MPL MSI2 MYCN NIPSNAP3B NYNRIN OBSL1 PPFIBP1 PTK7 REEP5 RTKN SH3PXD2A SHANK3 SHF SLC10A5 SOX4 STON2 TTC28 ZBTB8A ZNF496 ZNF662
Column: BLOODA_ADV-2023-011512-mmc1.pdf-22-Gene

Genes (41): ANKRD13B ATP6V0A2 BMP1 CD34 CEP70 COL24A1 CYSTM1 DNM1 FAN1 GPR135 HOXA3 IFT172 KIAA1549 KICS2 KIF7 LAPTM4B LRP12 MEIS1 MMRN1 MNX1 MYO5C NPM2 NPR3 NRG1 OR6N1 PLBD1 PLEKHA5 RAB9B SCHIP1 SULT1C4 TADA2B TMEM38A TP53BP1 TXNRD3 USP51 ZBTB12 ZDHHC3 ZFTA ZNF610 ZNF660 ZSCAN18
Column: BLOODA_ADV-2023-011512-mmc1.pdf-23-HTR1F

Genes (42): ADRA2A ATL1 BICD1 C16orf96 C6orf132 CALN1 CAPN11 CCDC175 CDK6 DEGS1 DNAH10 EGFL7 EMC8 ERVFRD-1 GUCY1B1 HEYL INKA1 JADE3 JUP KRT8 LCN2 MAP7 MAPK12 MVK OR2L13 OR2L2 PTGES RETN RHEX RSPH1 S100A6 SFRP1 SLC45A3 SLC8A3 SPTLC3 TARBP1 TESPA1 TFPI TMEM67 USP40 ZC3HAV1L ZNF667
Column: BLOODA_ADV-2023-011512-mmc1.pdf-24-ZNF471

Genes (42): ALS2 ARHGAP22 ATN1 ATP6V1C2 C2CD2 CBX2 CCDC62 CDKN2D CHIT1 CNST DEGS2 ECE1 EHD2 ELN GLRX GRK4 HSPG2 KAT2A KRT18 LASP1 LDLRAD2 ME3 METAP1D MYOZ3 P3H4 PCDHGB3 PHC1 PLA2G7 PROM1 RBP7 RCN1 S100A12 SEPTIN11 SETMAR SLC44A2 SLC9A7 SYNGAP1 TSC22D1 TTLL10 USP43 ZNF22 ZNF491
Column: BLOODA_ADV-2023-011512-mmc1.pdf-25-ANKRD28

Genes (42): AADAT CAPN14 CCND3 CDK5R1 CNNM1 CRIP3 DLG5 DUSP14 EFCC1 GPR21 GRIK5 GRK6 GVQW3 GYG2 LGALS3 LUZP1 MAMDC2 MAP2K1 MDFI MMP9 NRF1 NRXN2 OPHN1 OR6K3 PIEZO2 PPP4C RBPMS RHBDF1 ROBO4 SIRT7 SLC17A9 SLC24A1 SLC31A1 SPINK2 TCEAL4 TIE1 VANGL2 WIPI1 ZBED3 ZDHHC9 ZFP28 ZNF439
Column: BLOODA_ADV-2023-011512-mmc1.pdf-26-ZNF512B

Genes (42): AMN AMOT ASAP2 B4GALT6 BRI3 CACNA1C CAMP CD177 CNN2 CPNE6 CRISPLD1 GNB2 HRH2 IFT140 IKZF1 ISYNA1 LRWD1 MEX3A MYCBPAP MYCT1 PDGFC PID1 PLP2 PRDM11 PRDM16 RADIL RIMKLB ROPN1L SMO SOX12 TGFBI VN1R1 WDR1 WWP2 YKT6 ZMYM3 ZNF485 ZNF592 ZNF609 ZNF70 ZNF792 ZSCAN30
Column: BLOODA_ADV-2023-011512-mmc1.pdf-27-C3orf80

Genes (42): ANKS6 BCL11A CD101 CDK15 CES1 CFP CHDH CTSF ELOVL7 ERMP1 FAM124B GCSAML HOXA9 KLHL31 MCEMP1 MFAP4 ORM2 PALM PCDHGA6 PFN1 POLR2J PSMD9 RCOR2 SAMD13 SDHB SKIDA1 SNAI3 SOCS7 SPATS2 TET1 TGIF2 TM4SF1 TMEM120A TSLP TSTD2 USP46 WT1 ZNF280B ZNF433 ZNF501 ZNF69 ZSCAN31
Column: BLOODA_ADV-2023-011512-mmc1.pdf-28-HELZ2

Paper: PMC11112608
